Source: Rummagene, which extracts columns of genes from supplementary tables. Genes are given as human symbols even where the study used another organism, and not in the table's order.

Genes (37): ACTB CEBPB COPS5 E2F1 ELAVL1 EP300 FYN GRB2 HDAC1 HDAC2 HDAC3 HSP90AB1 HSPA8 JUN KAT5 LYN MAP1A MAPK1 MDM2 MYC NPM1 PPP1CA PPP1CC PRKACA PRKCA RB1 RELA SHC1 SMAD2 SMAD3 SRC STAT3 STUB1 SUMO2 TUBB YBX1 YWHAZ
Column: fnagi-13-789698.nxml--Unnamed_1
Caption: phenotype. Ranking in descending order of node degree, we found 37 novel candidate genes (**Table 3**)  Novel candidate genes potentially related to AD and MDDELAVL1HSP90AB1HSPA8MDM2SRCCOPS5HDAC1JUNACTBEP300FYNHDAC2PRKCARELASMAD3YBX1CEBPBHDAC3MYCSTAT3TUBBE2F1GRB2KAT5LYNMAP1AMAPK1NPM1PPP1CAPPP1CCPRKACARB1SHC1SMAD2STUB1SUMO2YWHAZ

Genes (621): A2M AASDH ABCA1 ABCA2 ABCA5 ABCA7 ABCB1 ABCC2 ABCG1 ABCG2 ABI3 ACAN ACE ACE2 ACHE ADAM10 ADAM12 ADAM17 ADAM9 ADAMTS1 ADAP2 ADH1B ADRA2B ADRB1 ADRB2 ADRB3 AGER AGT AGTR1 AHSG AKAP5 AKAP9 ALDH2 ALOX5 AMFR ANK2 AOAH APBB1 APBB2 APBB3 APEX1 APH1A APH1B APLP2 APOA1 APOA4 APOC1 APOC2 APOC3 APOC4 APOD APOE APP AR ARC ARHGAP28 ARMS2 ARSB ARSJ ATF7 ATP5F1A ATP5PB ATP7A ATP7B ATP9B ATXN1 B3GALT2 BACE1 BACE2 BARHL2 BAX BCHE BCL11A BCL2 BCL2L2 BCL3 BCR BDNF BIN1 BLMH BMAL1 C4A C4B C9orf72 CADPS2 CALHM1 CALM1 CAMK2D CAND1 CARD8 CASP3 CASP7 CASP8 CASP9 CASR CASS4 CAV1 CBS CCL2 CCL3 CCNT1 CCR2 CCR5 CD14 CD2AP CD33 CD36 CD44 CD84 CDH1 CDH11 CDH23 CDK1 CDK5 CDK5R1 CDKAL1 CDKN2A CELF1 CELF2 CELSR3 CETP CFH CFLAR CH25H CHAT CHRFAM7A CHRNA3 CHRNA4 CHRNA7 CHRNB2 CIB1 CLOCK CLSTN2 CLU CNTNAP2 CNTNAP5 COL11A1 COL25A1 COMT COX10 COX15 CR1 CRH CRYL1 CSF2 CSF3R CSNK2A1 CST3 CTNNA3 CTNNB1 CTSB CTSD CTSS CXCL16 CXCL8 CYP11A1 CYP11B1 CYP17A1 CYP19A1 CYP2D6 CYP46A1 DAB1 DAOA DAPK1 DAPK2 DBH DBX1 DCHS2 DDR1 DDT DDX18 DDX39B DEFA3 DEFB4A DGKB DHCR24 DISC1 DLD DLG2 DLG4 DLST DNM1 DNM2 DNMBP DNMT3A DNMT3B DOP1B DPH6 DPYS DPYSL2 DRD4 DROSHA DSG2 DYNC2I1 DYRK1A EBF3 ECE1 EFNA5 EIF2AK2 EIF2S1 EIF4EBP1 ENO1 EPC2 EPG5 EPHA1 EPHA4 EPHX2 ESR1 ESR2 ESYT2 EXOC2 EXOC3L2 F13A1 F2 F7 FAS FBP1 FCER1G FCRL5 FDPS FERMT2 FGF1 FH FRMD4A FRMD6 FSHR FTO GAB2 GALP GAPDH GAPDHS GBP2 GHRHR GNA11 GNAO1 GNB3 GOLM1 GPR20 GPX1 GREM2 GRIN2B GRIN3A GRN GSDME GSK3B GSN GSR GSTM1 GSTM3 GSTO1 GSTO2 GSTP1 GSTT1 HACD1 HBG2 HCRTR2 HFE HHEX HIF1A HLA-A HLA-DQB1 HLA-DRA HLA-DRB1 HLA-DRB4 HLA-DRB5 HMCN1 HMGCR HMGCS2 HMOX1 HP HPCAL1 HSD11B1 HSF1 HSPA4 HSPA5 HSPB1 HSPD1 HSPG2 HTR2A HTR6 ICAM1 IDE IFI16 IFT38 IGF1 IGF1R IGF2 IGF2R IKBKB IL10 IL12A IL12B IL18 IL1A IL1B IL1RN IL23R IL33 IL4 IL6 IL6R INPP5D INS INS-IGF2 INSR IQCK IREB2 IRS1 ISL1 ITGA8 ITGAM KANSL2 KCNJ6 KCNQ1 KIF11 KLC1 KNDC1 LAMC3 LCK LDLR LEP LEPR LHCGR LIG1 LIG3 LIMK1 LIPA LIPC LMNA LPAR3 LPL LRP1 LRP1B LRP2 LRP6 LRP8 LRPAP1 LRRK2 LRRTM3 LY6E MADD MAGI2 MALRD1 MAOA MAOB MAP2 MAP3K13 MAP4 MAPK14 MAPK8 MAPK8IP1 MAPT MARK4 MBL2 MC1R MCM3AP MEF2A MEF2C MEFV MEIS2 MEOX2 MFN2 MME MMP1 MMP3 MPO MS4A4A MS4A4E MS4A6A MS4A6E MT-ATP6 MT-ATP8 MT-CO1 MT-CO2 MT-CO3 MT-CYB MT-ND1 MT-ND2 MT-ND3 MT-ND4 MT-ND4L MT-ND5 MT-ND6 MT2A MTHFD1L MTHFR MTR MTRR MX1 MYH13 MYH8 MYLK MZF1 NAT2 NAV2 NBEA NCAM2 NCAPD2 NCAPG2 NCEH1 NCSTN NDUFA6 NECTIN2 NEDD9 NEUROD6 NFE2L2 NGB NGF NGFR NINJ2 NLRC3 NLRP1 NLRP3 NME8 NOS1 NOS2 NOS3 NPC1 NPC2 NPHP1 NPY NQO1 NR1H2 NR1I2 NRDC NRXN3 NTF3 NTN4 NTRK1 NTRK2 NUBPL NUP160 NXPH1 OGFRL1 OGG1 OLR1 OSBPL6 OTC PAICS PARP1 PCDH11X PCED1B PCK1 PCSK9 PDCL3 PEMT PGBD1 PGRMC1 PICALM PIK3R1 PIN1 PINK1 PINLYP PLA2G3 PLA2G4A PLAU PLCG2 PLD1 PLD3 PLK2 PLXNA4 PNMT PON1 PON2 PON3 POU2F1 POU3F2 PPA1 PPARA PPARG PPARGC1A PPAT PPP1R37 PPP1R3B PPP2R2B PRND PRNP PRUNE2 PSEN1 PSEN2 PSENEN PTGS1 PTGS2 PTK2B PTPRF PTPRG PXDN PYY RAB7A RAD54L2 RBFOX1 RC3H1 RCAN1 RD3 RELN RHOA RIN3 RNPEP RPH3AL RPS6KB2 RUNX1 RXRA S100B SAMSN1 SAR1B SBNO1 SDC2 SEL1L SEMA5A SEPTIN3 SERPINA1 SERPINA3 SERPINF1 SETX SGIP1 SGPL1 SH3PXD2A SIGMAR1 SIRT1 SIRT2 SLC19A1 SLC19A3 SLC24A4 SLC25A27 SLC2A14 SLC2A4 SLC2A9 SLC30A4 SLC30A6 SLC6A3 SLC6A4 SLC7A7 SLC8A3 SMAD1 SMARCA2 SNCA SNTG1 SNX1 SNX3 SOAT1 SOD1 SOD2 SORCS1 SORCS2 SORCS3 SORL1 SOS2 SP1 SP4 SPI1 SREBF1 SRPK2 SST ST8SIA4 STAR STH SUMO1 SYP TAP2 TAPBPL TARBP2 TARDBP TBR1 TBX3 TF TFAM TFCP2 TG TGFB1 THEM5 TLR2 TLR4 TLR9 TMPRSS15 TNC TNF TNK1 TNR TOMM40 TP53 TP63 TP73 TPI1 TPP1 TRAF2 TRAK2 TREM1 TREM2 TREML2 TRIM22 TRIP4 TRPC4AP TSC1 TTBK1 TTR TYROBP UBD UBE2D1 UBE2I UBQLN1 UCHL1 UNC5C UQCRC1 VCP VDR VEGFA VIPR2 VLDLR VPS35 VSNL1 WASHC4 WRN WWC1 WWOX XBP1 YWHAQ ZCWPW1 ZNF320 ZNF628 ZNF804A ZSWIM6
Column: Table_2.XLS-Table_S1-Unnamed_1
Caption: SMAD3, SRC, SUMO2, TUBB, YBX1 showed substantial overrepresentation under the threshold pSI = 0.05 (**Supplementary Table S7**)  Expression of novel candidate genes in brain region and developmental stages  Click here for additional data file

Genes (441): ABCB1 ABCB6 ABI3BP ACE ACP1 ACSM1 ACYP2 ADAM19 ADCY3 ADCY5 ADCY6 ADCY7 ADCY9 ADK ADRA1A ADRB3 AKAP8 AKT1 ANKZF1 ANPEP APAF1 APOE APRT ARRB1 ARSA ARTN AS3MT ATF3 ATG7 ATG9A ATP6V1B2 ATP7B AVP AVPR1B BBOX1 BCL9 BCR BDKRB2 BDNF BMAL1 BMAL2 BMP7 C3orf70 CACNA1A CACNA1C CACNA1D CACNA1E CACNA1S CACNA2D2 CACNA2D4 CACNB2 CADPS CAMK2A CAT CAV2 CC2D1A CCDC68 CCKAR CCL2 CCL24 CCND1 CD34 CDC42SE2 CDH7 CDKN2A CHRFAM7A CHRM3 CHST11 CLOCK CMYA5 CNIH4 CNNM2 CNP CNR1 CNTNAP2 COMT CPXM2 CREB1 CREM CRH CRHBP CRHR1 CRHR2 CRP CRTC1 CRY1 CSF2RB CSNK1D CTLA4 CTNND2 CUX1 CXCL10 CYP2B6 CYP2C19 CYP2C9 CYP2D6 DAOA DBH DCANP1 DDC DDIT4 DEAF1 DIO1 DISC1 DLG2 DLG3 DLG4 DNAJB2 DNPEP DOCK6 DRD1 DRD2 DRD3 DRD4 DTNBP1 EDEM1 EDN1 EGF EGFR EHD3 EHHADH EIF2AK2 EIF4B EMP1 ENPEP ERBB3 ESR1 ESR2 FAAH FANCI FGFR1 FHOD1 FIGN FKBP4 FKBP5 FMR1 FOS FOXD3 FREM3 FTO GABBR2 GABRA4 GABRB3 GABRD GABRG2 GAD1 GAD2 GAL GALR1 GALR2 GALR3 GCH1 GDE1 GDNF GFAP GHRHR GJA1 GLB1L GLT8D1 GMIP GNB1 GNB1L GNB3 GNL3 GPX5 GRIA1 GRIA2 GRIA4 GRIK1 GRIK4 GRIN2A GRIN2B GRK5 GRM5 GRM7 GRM8 GSK3B GYPE HCRTR1 HDAC5 HIF1A HLF HOMER1 HP HPSE HSD3B1 HSP90AA1 HSPA12A HSPA1A HSPA1B HSPA1L HSPA4 HTR1A HTR1B HTR2A HTR2C HTR3A HTR3B HTR4 HTR6 IDO1 IDO2 IFI44L IFI6 IFNA1 IFNG IFNL3 IGFBP3 IKBKE IL10 IL11 IL19 IL1B IL2 IL20 IL24 IL2RA IL33 IL6 IRF7 ISG15 ITIH1 ITIH3 ITIH4 ITPR1 KALRN KCNK2 KDR KLHL29 KMO KPNA3 KYAT1 KYAT3 KYNU LAMC2 LDHA LEP LHFPL2 LHPP LRP1 LRP5 LRP8 LSAMP LTA M6PR MAGI1 MAOA MAOB MAP2 MAP2K1 MAP3K13 MCTP2 MDGA1 MDM4 MED12 MKLN1 MMP8 MORC1 MPO MTHFR MTOR MX1 MYBPC3 MYO3A MYT1L NAMPT NBEAL2 NCAM1 NCAN NDUFV1 NDUFV2 NEFL NEK4 NELL1 NFE2L3 NFKB1 NGF NLGN1 NMNAT2 NPAS2 NPAS3 NPR3 NPY NR1D1 NR3C1 NR3C2 NR4A1 NR4A2 NRG1 NRGN NT5C2 NTF3 NTM NTRK2 NTRK3 NVL OAS2 OPRM1 OR4B1 OXT OXTR P2RX7 PARP14 PAWR PBRM1 PCLO PCNT PDE11A PDE1C PDE2A PDE4B PDE5A PDE6C PDLIM5 PDYN PEA15 PEX19 PFKFB3 PGBD1 PHACTR3 PINK1 PLCB1 PLD1 PLG POMC PON1 POU3F1 PRIMA1 PRKAG2 PRKCB PRKCG PRKN PROK2 PROKR2 PROM1 PSMB4 PSMC1 PSMC3 PSMD9 PTGS2 PTPRN PTPRR PTX3 QKI RAPGEF5 RAPH1 RAPSN REEP5 RELN REST RGMA RHCG RNF123 RNF41 RPP21 RPS6KB1 S100A10 S100B SAT1 SEC24C SEMA5A SERPINE1 SGK1 SHC3 SIGMAR1 SIRT1 SLC17A6 SLC1A2 SLC1A4 SLC1A6 SLC25A21 SLC29A3 SLC36A1 SLC39A13 SLC5A7 SLC6A1 SLC6A13 SLC6A15 SLC6A2 SLC6A3 SLC6A4 SLCO3A1 SLIT3 SMG7 SNAP25 SOD2 SOX9 SP4 SPI1 SRRT SST SSTR5 STAT1 STK16 SV2B SYPL1 TAC1 TAL1 TBC1D21 TBX21 TDO2 TEF TERT TFCP2 TGFB1 TH TLR7 TNF TOMM40 TP53 TPH1 TPH2 TRIM10 TRIM26 TRIM39 TSNAX TYK2 UCN3 UGT2A1 UGT2A2 UGT2B4 UNC13A UQCC5 USP46 VAMP2 VCAN VEGFA VGLL2 VGLL4 VIP VIPR2 VPS33B VPS8 WDR26 WDR82 XDH YY1 ZBTB16 ZNF34 ZNF804A ZSCAN12
Column: Table_2.XLS-Table_S2-Unnamed_1

Genes (5): CEBPB E2F1 FYN MAPK1 RELA
Column: Table_2.XLS-Table_S6-Unnamed_2

Paper: PMC8810513
